Gene lists read by software from the paper's tables and supplementary files (Rummagene). Names were converted to human gene symbols, whatever the organism studied; row order is not kept.

Genes (5): GAPDH XPO5 CLK2 RAE1 XPO1
Column: CAS-116-164-s003.docx-2-Table_S3_Primers_for_qRT-PCR_and_RT-PCR

Genes (12): CLK4 CLK2 SRPK3 DYRK1A SRPK2 DYRK1B CLK3 DYRK4 SRPK1 DYRK2 DYRK3 CLK1
Column: CAS-116-164-s003.docx-3-Table_S4_The_association_of_SRSFs-related_kinases_with_MM_prognosis_in_GSE2658

Genes (17): NUP205 XPO5 XPO1 NUP133 NXF1 XPO7 NUP85 UPF2 NUP155 THOC2 NUP88 KPNB1 UPF1 RANGAP1 THOC1 RAE1 TNPO1
Column: CAS-116-164-s003.docx-4-Gene

Paper: PMC11711041
